Paper: PMC6354904 (part 3 of 6)
Gene lists read by software from the paper's tables and supplementary files (Rummagene). Names were converted to human gene symbols, whatever the organism studied; row order is not kept.

Column: 125_2018_4612_MOESM3_ESM.xlsx-EN-Gene_name
Caption: was negative for all contrasted stages, the gene was assigned to iPSCs (ESM Table **5**)  (XLSX 627 kb)
Genes (828): A1CF A2M AAK1 AARD ABCA10 ABCA12 ABCA7 ABCA9 ABCB1 ABCG4 ABHD16A ABHD2 ABLIM3 ABR ABTB2 ACADVL ACAP3 ACBD6 ACHE ACSL5 ACTL6B ACTR1B ADAM9 ADAMTS13 ADAMTSL1 ADCY1 ADCY4 ADGRG1 AGAP2 AGBL4 AHDC1 AHSG AKR7A3 AKT1 AKT3 ALDH8A1 ALG5 ALOX15 ALS2CL AMACR AMER3 AMIGO1 ANKRD36 ANKRD36B ANKRD36C ANKRD44 ANO9 ANPEP AP1G2 AP3B2 APC2 AQP1 ARHGDIB ARHGEF25 ARID5B ARL6IP4 ARMH1 ARNT2 ARSA ARVCF ASTN1 ASXL3 ATAD3C ATF6B ATG16L2 ATG2A ATG9B ATP2A3 ATXN7L2 B3GNT5 B4GALNT1 BAALC BASP1 BCL2L1 BCL2L2-PABPN1 BMP3 BMP8A BNC1 BOC BPIFA1 BRINP1 BRSK2 BSCL2 BSDC1 BTBD8 BTN2A1 C12orf76 C15orf40 C18orf32 C19orf12 C1QTNF3 C1orf162 C22orf42 C2CD2L C2CD4C C3orf62 C5AR1 C8A C8B CACNA1A CACNB1 CACNB2 CACNG4 CADM4 CALCA CALCOCO1 CALY CAMK1G CAMK2A CAMSAP3 CAMTA2 CAPN8 CAPS CARD9 CARF CARMIL3 CBARP CBFA2T2 CCDC188 CCDC50 CCKAR CCNP CD274 CD302 CD6 CD74 CD82 CD8A CD96 CDH4 CDK5R1 CDK5R2 CDKN1A CDKN2B CELF3 CELSR2 CELSR3 CEND1 CERS3 CES2 CHKB CHODL CHRNA1 CIDEB CIROZ CLASP2 CLCA2 CLCN1 CLEC16A CLGN CLPS CLSTN3 CLVS1 CMIP CNKSR3 CNTNAP5 COBLL1 COG1 COL17A1 COL3A1 COL7A1 COQ10A CORO2B CPLANE1 CPPED1 CPT1B CRB2 CRELD2 CRHBP CRTC1 CSDC2 CSGALNACT1 CSNK1G1 CSTPP1 CTSD CTSE CXCL12 CXCL16 CYP19A1 CYP2E1 CYP3A7 DAPP1 DCC DCN DENND4A DGKG DIRAS3 DISP2 DISP3 DIXDC1 DLGAP2 DLGAP4 DLL4 DLX5 DMAP1 DMXL2 DNAH1 DNAH12 DNAJB9 DNAJC18 DNAJC3 DOP1B DPEP1 DPYSL5 DTX3 DUSP1 DUSP3 DUSP8 DYRK1B EFCAB5 EFCC1 EFNB3 EGR1 ELAVL2 ELAVL3 ELAVL4 ELMOD1 EME2 EMX2 ENDOD1 ENDOV ENTPD8 EPM2A EPS8L3 ERAP1 EREG ERP27 EXTL1 FABP1 FAM194C FAM219A FAM219B FAM229A FAM78B FAXC FAXDC2 FBN1 FBXL16 FBXO16 FBXO25 FBXO32 FEV FGD4 FGF14 FGF18 FGL1 FNDC7 FOS FOXD4 FOXF2 FRK FSIP2 FXYD6 FZD6 GABRR2 GALT GAP43 GBP1 GCH1 GCNT4 GDAP1 GDPD1 GFI1 GIP GIPR GJB2 GJB6 GJD2 GNG2 GNG3 GNG4 GNG8 GOLGA6L4 GPAT4 GPC1 GPC2 GPR137C GPR142 GPR149 GPR153 GPR158 GPR162 GPR87 GPRIN1 GPS2 GRAMD2A GRHL1 GRK4 GSK3B GSTT2B GTF2H4 GUCA2B HAL HCN3 HCN4 HDAC10 HECTD4 HEXD HGD HID1 HM13 HMGCLL1 HNF4G HRK HS3ST4 HSD11B1L HSD17B1 ICA1 ICA1L IDUA IFFO1 IFT38 IGSF22 IKZF2 IL10RA IL11RA IL15RA IL36RN ILDR2 IMPG2 INPP1 INPP5J INSM1 INVS IQCN IRF2BP2 IRGQ IRX5 ISL1 ITIH2 IZUMO4 JUN JUNB KALRN KANK4 KAZN KBTBD4 KCNA2 KCNA3 KCNAB1 KCNB2 KCNIP3 KCNJ6 KCNK17 KCNK3 KCNN3 KCNN4 KCNT2 KIAA0408 KIAA1549L KIF3A KIF5A KIF5C KIRREL3 KLC2 KLF4 KLHL27 KLHL29 KLHL35 KLHL42 KLK12 KLK6 KMT2C KRABD2 KRT23 KRT40 KRT7 KRT80 L3MBTL4 LAMB3 LAMB4 LAT2 LCORL LETM2 LHX5 LIN7A LMF1 LMTK1 LMTK3 LMX1B LOXL3 LPIN3 LPXN LRFN5 LRP10 LRP4 LRPAP1 LRRC31 LRRC37A3 LRRC4 LRRC66 LTBP2 LY6G5C LYG1 LYZ LZTR1 MADD MAL MALL MAN1A1 MAP1B MAP2 MAP3K10 MAP3K12 MAP6 MAPK11 MAPK12 MAPK8IP1 MAPRE2 MARCHF4 MATCAP1 MATCAP2 MBD5 MCF2L MCHR1 MET MFSD6 MGAT4C MGRN1 MICAL1 MIMS2 MINDY1 MINDY3 MLLT11 MLXIPL MMP1 MMP24 MMRN1 MPPED1 MPZL2 MRNIP MROH1 MRPL38 MST1 MSTN MTCL3 MTMR4 MTSS2 MUC1 MVB12B MYH4 MYH8 MYLK4 MYO15A MYO16 MYO1G MYO3A MYT1 MZF1 NAA60 NACAD NANOS3 NAV1 NBEA NCAN NDNF NDST2 NDST4 NECAB2 NECAB3 NEIL1 NEURL1B NEUROD1 NFKB1 NHERF4 NIBAN3 NICN1 NISCH NKAIN3 NKX2-2 NKX6-1 NLRP1 NNAT NOL4L NOXA1 NPAP1 NPC1L1 NPFFR2 NPIPB15 NPM2 NPNT NPPC NR0B2 NRSN2 NT5E NTN3 NUDT19 NUMBL NUTM2B NXPE2 NXPH1 NYAP1 OAZ3 OR2W3 ORM1 OSR2 OTULINL P2RX6 PAK6 PAM PARP6 PAX6 PCBP4 PCDHA10 PCDHA2 PCDHA6 PCDHB10 PCDHGB4 PCDHGB6 PCDHGC4 PCNT PCP4 PDE2A PDK2 PDX1 PDZD2 PELI3 PENK PHACTR3 PHF2 PIANP PICK1 PIGM PILRB PKD1 PKIA PLA2G4F PLCB4 PLCL1 PLD3 PLD5 PLK3 PLPPR5 PLSCR3 PLXNA2 PNMT PNPLA7 PODXL2 POLR2J3 POMT1 POU2F2 PPFIA3 PPL PPM1L PPP1R10 PPP1R9B PPP2R5B PPP3R2 PRKAR1A PRKCH PRPH PRR14 PRR3 PRR4 PRRT3 PRSS27 PRTFDC1 PRXL2A PRXL2C PSD PSD3 PSG4 PTCH1 PTCH2 PTCHD4 PTGDR2 PTGER4 PTH1R PTPMT1 PTPRQ PXDC1 PYROXD2 PYY RAB11A RAB30 RABGGTA RALGDS RAPGEF4 RAPH1 RASA4 RASGRP1 RBBP9 RBP4 RD3 REEP3 REM2 RESP18 RETREG1 RGL3 RGP1 RGS7 RGS9 RHBDD2 RHOB RHOBTB1 RHOBTB2 RHPN1 RIMS2 RMC1 RNF150 ROS1 RPH3AL RPS6KL1 RTN2 RUBCN RUNX1T1 RUSC2 RWDD2B RXFP3 SAMD14 SAMD5 SARAF SAXO2 SCAMP5 SCART1 SCGB2B2 SCN9A SDK1 SEC14L5 SEC31B SEMA4F SERF1B SERPINC1 SESTD1 SETBP1 SEZ6L SFMBT2 SGCB SGCD SGPP1 SGPP2 SH2D3C SHANK3 SHC2 SHC4 SHTN1 SIAE SIK3 SIM1 SKOR2 SLC12A5 SLC23A2 SLC24A4 SLC2A11 SLC32A1 SLC35B1 SLC35D3 SLC37A1 SLC38A11 SLC39A6 SLC3A1 SLC45A2 SLC46A1 SLC4A3 SLC4A5 SLC5A8 SLC7A4 SLC8A1 SLC9D1 SMARCA2 SMOC2 SMPD3 SNAI2 SNX15 SNX19 SNX32 SNX4 SOX1 SPIRE2 SPOCK3 SPPL2B SPRED3 SPRN SPRR1B SPRR3 SPRTN SPTB SPTBN2 SPX SRGAP3 SRRM4 SSBP4 ST18 ST6GALNAC5 STK16 STK36 STKLD1 STMN4 STRC STXBP4 STXBP5 STXBP5L SUCNR1 SULT4A1 SURF4 SUSD4 SYT11 SYT5 SYT8 SYVN1 TAFA2 TAGLN3 TBCC TCAF1 TCIM TECPR1 TECTA TENM2 TERF2IP TFAP2B TGFB3 THSD7A TIMP2 TLCD3B TLE6 TLR5 TM7SF2 TMEM114 TMEM121B TMEM132A TMEM132D TMEM145 TMEM151A TMEM169 TMEM184A TMEM196 TMEM200A TMEM200C TMEM233 TMEM242 TMEM40 TMEM59L TMEM61 TMEM62 TMEM65 TMEM74B TMEM86A TMOD1 TMOD2 TNFAIP1 TNFRSF21 TNR TNS1 TOX TOX2 TP53I13 TP63 TPGS1 TRAK1 TRAPPC14 TRAPPC9 TRH TRIM46 TRIM55 TRIM66 TRPC7 TRPM3 TRPM5 TSGA10 TSPAN2 TSSC4 TTBK1 TTC13 TTC28 TTLL10 TUBA1A TUBB3 TVP23A TYK2 U2AF1L4 UBE2QL1 UBXN4 UGT2B11 UMODL1 UNC5A USH2A VASH1 VAV2 VGF VIL1 VIT VLDLR VMA12 VMAC VPS16 VPS37D VTCN1 VWA5A VWA5B2 WDR6 WDR97 WIPI1 WNK4 WNT10A WNT2B WNT4 WNT7A WNT9A WSCD2 XBP1 XKR4 XKR7 XPA YIPF3 YPEL4 ZBTB7C ZC3H12C ZDHHC11B ZDHHC14 ZFP90 ZKSCAN1 ZMYM5 ZNF197 ZNF251 ZNF287 ZNF316 ZNF34 ZNF382 ZNF428 ZNF512B ZNF555 ZNF750 ZNF76 ZNF774 ZNF821 ZSCAN30 ZSWIM8 ZZEF1

Column: 125_2018_4612_MOESM3_ESM.xlsx-BLC-Ensembl_ID
Caption: was negative for all contrasted stages, the gene was assigned to iPSCs (ESM Table **5**)  (XLSX 627 kb)
Genes (1653): A1BG AACS AASDHPPT ABAT ABCA3 ABCA5 ABCB9 ABCC2 ABCC6 ABCC8 ABCC9 ABCD3 ABCG1 ABHD14A ABHD14B ABHD15 ABHD6 ABI3BP ABLIM1 ABLIM2 ABTB1 ACADS ACE ACKR2 ACOX1 ACP2 ACSL6 ACSS1 ACTR10 ACTR3C ACVR1C ACVR2A ACYP2 ADAMTS17 ADAMTS2 ADAMTSL3 ADAP2 ADARB2 ADCK2 ADCY9 ADCYAP1 ADGRA1 ADGRF1 ADGRF3 ADH1B ADH6 AFF3 AGA AGO3 AGT AHRR AIFM3 AK1 AK9 AKAP11 AKAP6 AKR1C1 AKR1C2 AKTIP ALB ALCAM ALDH1A2 ALDH5A1 ALG2 ALK ALOX5 ALX1 AMER2 AMPD2 AMPH AMY2B ANAPC13 ANKH ANKRD13D ANKRD23 ANKRD65 ANKS4B ANO3 ANXA1 ANXA10 ANXA6 AOPEP AP1M1 AP5S1 APBA1 APBB1 APBB1IP APCDD1 APLP1 APOL6 APPBP2 AQP11 AQP7 ARF5 ARFGAP3 ARFGEF3 ARFIP2 ARHGAP20 ARHGEF10L ARHGEF28 ARHGEF3 ARHGEF37 ARL10 ARL2BP ARL3 ARL6 ARL6IP5 ARL9 ARPP21 ARRDC1 ARRDC4 ASAH1 ASAP1 ASB8 ASCL1 ASCL2 ASIC1 ASIC3 ASIC4 ASPH ASPHD1 ASPNAT ASTN2 ATL1 ATOH7 ATP2B2 ATP2C2 ATP5F1E ATP6V0A1 ATP6V0B ATP6V0D1 ATP6V0E2 ATP6V1A ATP6V1B1 ATP6V1B2 ATP6V1G2 ATP6V1H ATP8A1 ATP8A2 ATP8B4 ATP9A ATRN ATRNL1 AVIL AZIN2 B2M B3GALNT1 B3GALT2 B3GALT4 B3GAT3 B3GNT8 B3GNT9 B4GALNT2 BAAT BAD BAG1 BAIAP2 BBOX1 BBS12 BCAM BCAS1 BCAT2 BCDIN3D BCL2L2 BEGAIN BIVM BLNK BLOC1S3 BMERB1 BMP8B BNIPL BORCS6 BORCS7 BPNT1 BRD3OS BRI3BP BRINP3 BSN BTBD17 BTBD3 BTBD9 BTC BTG1 BTRC C11orf71 C14orf132 C15orf61 C15orf62 C1QL2 C1QTNF6 C1orf116 C1orf122 C1orf210 C1orf50 C1orf53 C1orf56 C2CD4A C2CD4B C2orf66 C3orf80 C4orf33 C4orf50 C5orf24 C6orf89 CA10 CA8 CAB39L CABP7 CACFD1 CACNA1B CACNA1C CACNA1D CACNA1E CACNA1G CACNA2D1 CACNA2D2 CACNA2D3 CADM1 CADPS CALB2 CALM1 CAMK1D CAMK2B CAMK2N1 CAPN2 CAPN7 CASR CAST CAT CATSPER2 CATSPERE CBLN1 CBLN2 CBLN4 CBX4 CBX6 CCDC106 CCDC126 CCDC149 CCDC154 CCDC184 CCDC186 CCDC28B CCDC3 CCDC32 CCDC62 CCDC85A CCNDBP1 CCNY CCR8 CCSER1 CD36 CD55 CD59 CDADC1 CDC42BPG CDH18 CDH22 CDH8 CDHR1 CDHR2 CDK5 CDK6 CDKL2 CDKN2D CDNF CDON CDYL2 CEACAM1 CELF4 CEP126 CEP15 CERCAM CERK CES4A CFAP418 CFC1 CHADL CHD9 CHGA CHGB CHIC2 CHMP3 CHPF2 CHRM2 CHRM4 CHRNA2 CHRNA3 CHRNA4 CHRNB2 CHRNB4 CHST1 CHURC1 CLDN18 CLDN9 CLEC18B CLEC4A CLEC7A CLIP3 CLIP4 CLK1 CLK4 CLN5 CLRN3 CLSTN2 CLU CLUL1 CMPK1 CMPK2 CMTM8 CMTR2 CNGA3 CNGB1 CNIH2 CNNM1 CNTN1 CNTN4 CNTN5 COA3 COG6 COL6A6 COMMD3 COMMD9 COQ6 CORO7 COX14 COXFA4L3 CPE CPEB1 CPEB2 CPEB3 CPEB4 CPLX1 CPLX2 CPNE4 CPQ CPT1A CRACDL CRAT CRB1 CRELD1 CRHR2 CRIP2 CRIPT CRTAC1 CRYBA2 CRYBG3 CRYL1 CSRNP3 CST3 CSTA CTNNA2 CTNNA3 CTSA CTSZ CTXND1 CUEDC1 CUL7 CXCL1 CXCL14 CYB561 CYB561D1 CYB5D2 CYB5R1 CYLD CYP1A1 CYP2C19 CYP2C8 CYP2C9 CYP2J2 CYP2U1 CYP3A5 CYP46A1 CYP4F12 CYP4F3 CYP4V2 CYS1 CYSLTR2 CYSTM1 CYTIP DACT3 DAGLA DAZAP2 DBNL DBP DCTN3 DDC DDN DDX60L DEGS2 DENND2D DENND3 DENND6A DGCR6 DGKB DHDH DHFR2 DHRS2 DIP2C DIRAS2 DKK3 DLGAP3 DLK2 DLX6 DMBT1 DMRT3 DMTN DNAJB12 DNAJC12 DNAJC30 DNAJC5 DNASE1L2 DNER DNM3 DOCK10 DOP1A DPH1 DPH3 DPP4 DPP6 DPP7 DRC12 DSC3 DSCAML1 DSG1 DTX3L DUOX1 DUOXA1 DUSP15 DUSP26 DUSP28 DYRK4 EBF1 ECEL1 EDARADD EDEM3 EDN3 EEF1A2 EGR4 EID2B ELAC1 ELAPOR1 ELFN2 ELL2 ELMO2 ELOVL1 ELOVL4 EMC10 EMC7 EML2 EML5 EML6 EMP1 ENAM ENOX1 ENPP4 ENTPD3 EPAS1 EPB41L1 EPB41L3 EPCIP EPHA10 EPHA3 EPHA5 EPHX1 EPHX2 EPM2AIP1 EPS8L2 ERC1 ERCC6 ERLEC1 ERMAP ERMN ERO1B ETFB ETFDH ETFRF1 ETNK1 EVA1A EVA1B EVL EXOC8 EYS F10 F5 FAABTP FAHD1 FAIM FAIM2 FAM131C FAM13C FAM161B FAM171B FAM174A FAM222A FAM228B FAM241A FAM47E FAM8A1 FARP2 FBLL1 FBXL15 FBXL17 FBXL2 FBXL3 FBXL8 FBXO17 FBXO3 FBXO4 FBXO6 FBXW7 FCGRT FCRLB FERRY3 FFAR1 FFAR4 FGF12 FGF5 FHIT FITM2 FKBP2 FKBP7 FLCN FLYWCH2 FMC1 FMN1 FN3K FNDC3A FNDC5 FNIP1 FNIP2 FOXK1 FOXO6 FOXP2 FRMD3 FRMPD1 FRRS1L FSTL4 FTCD FUCA1 FXYD2 FXYD3 FYTTD1 FZD1 G0S2 G6PC2 GABARAP GABARAPL2 GABBR2 GABRA1 GABRG2 GABRP GAD2 GAL3ST1 GALNT13 GALNT14 GALNT18 GALNT5 GALNT9 GALNTL6 GAREM1 GBA1 GBF1 GBP2 GC GCG GCK GCNT4 GDAP1L1 GDF6 GDF9 GDPD3 GIPC2 GJA3 GJC2 GLIS3 GLP1R GLRA3 GLS GLTPD2 GLYCTK GNA11 GNAI1 GNAO1 GNAS GNAT3 GNAZ GNG10 GNPDA2 GNPTG GNS GOLGA1 GOLGA3 GOLGA7B GOLM2 GOLT1A GOPC GPBAR1 GPC5 GPD1L GPHA2 GPHN GPNMB GPR137B GPR139 GPR146 GPR155 GPR26 GPR68 GPR85 GPRC5A GPRIN3 GPX3 GPX7 GRAMD2B GREM1 GRIA1 GRIA2 GRIA4 GRID1 GRIK1 GRIK2 GRIN3A GRM1 GRM7 GSAP GSTA4 GSTK1 GSTM2 GSTM3 H1-2 H2AC25 H2AC6 H2BC15 H2BC18 H2BC21 H2BC26 H2BC4 H2BC5 H4C16 H4C8 HADH HAGH HAND2 HCFC2 HCN1 HCN2 HECW1 HEPACAM2 HERC6 HES2 HES5 HEXA HIC1 HINT3 HIP1R HIVEP3 HLF HNF1A HOPX HPCA HPS1 HR HS3ST1 HS3ST6 HS6ST3 HSD17B14 HSD17B8 HSF4 HSPA4L HTR1F HYAL3 HYCC2 IAH1 IAPP IDH3A IDNK IER3IP1 IFI27L2 IFI35 IFI6 IFIH1 IFIT1 IFIT3 IFIT5 IFITM10 IFNAR1 IFT20 IGFALS IGFBP5 IGFL2 IGIP IGSF21 IL10RB IL1R1 IL1R2 IMMP1L INA INHBB INPP4B INS INSYN2A IP6K1 IPO13 IQSEC1 IQSEC3 IRAK2 IRF2BP1 IRF9 IRX1 IRX2 IRX3 ISLR2 ISX ITFG1 ITGA1 ITGB1BP1 ITLN1 ITM2B ITPKC ITPR1 ITPRID2 ITSN2 JAKMIP1 KAT2B KATNAL1 KBTBD3 KCNA1 KCNA4 KCNA5 KCNA6 KCNB1 KCNC1 KCNC2 KCNC3 KCNH1 KCNH2 KCNH5 KCNIP1 KCNJ11 KCNJ2 KCNJ3 KCNK13 KCNK15 KCNK9 KCNMA1 KCNMB2 KCTD13 KCTD16 KCTD21 KDM1B KHK KIAA0319 KIAA0513 KIDINS220 KIF12 KIF21A KIF3B KIFAP3 KIFC2 KL KLF9 KLHDC1 KLHDC10 KLHDC8B KLHL1 KLHL2 KLHL41 KLHL8 KMO KNDC1 KRT1 KRT10 KRT13 KRT16 KRT17 KRT4 KRT5 KRT6A KSR2 KTI12 KY LAMP3 LAMP5 LAMTOR3 LASP1NB LBH LCN12 LCOR LDB3 LEPR LGALS3BP LGALS9 LGI3 LHFPL4 LHFPL5 LHFPL6 LIN37 LIN7B LINGO2 LIPC LIPH LIX1 LLGL2 LMBRD2 LMO1 LMO2 LMO7 LMX1A LNPEP LNPK LONP2 LONRF2 LOXL4 LPAR1 LPGAT1 LPIN1 LRFN2 LRMDA LRP11 LRP1B LRP2BP LRRC24 LRRC28 LRRC36 LRRC43 LRRN2 LRRN3 LRRTM3 LRTM1 LSAMP LUM LURAP1L LY6H LYG2 LYPLAL1 LYRM2 LYSMD1 LYSMD2 LYST LZTS1 MAB21L4 MACROD2 MAFA MAFB MAGEL2 MAGI2 MAN2B2 MANEAL MANSC1 MAP1A MAP1LC3A MAPK3 MAPK8IP2 MAPRE3 MAPT MARCHF9 MAST3 MAST4 MBLAC1 MBNL1 MBNL2 MBOAT2 MBP MC1R MCOLN1 MCOLN3 MCTP2 MDGA1 MEAF6 MED10 MED8 MEGF11 MEGF9 MESP1 MFSD1 MGAT4A MGLL MIA2 MICOS10 MICOS13 MICU3 MIEN1 MIGA1 MISP MISP3 MLLT3 MME MOAP1 MOB1B MOB3A MOCS2 MON1A MORN4 MPC1 MPC2 MPZL3 MRPS14 MSC MSRA MSRB1 MTERF2 MTFR1L MTHFR MTMR11 MTMR3 MTMR6 MTMR7 MTNR1B MTSS1 MTURN MTUS2 MUC13 MUC16 MUC20 MVK MX1 MXD1 MXD4 MXRA7 MYBPC1 MYH6 MYO1A MYO1D MYO5A MYO5B MYO7A MYO7B MYT1L NAA20 NAAA NAALAD2 NAGLU NALCN NAP1L5 NAPA NAPB NAV3 NAXD NCALD NCAM1 NCKAP5 NCMAP NCOA7 NCR3LG1 NDN NDUFA9 NDUFAF3 NDUFC2 NECAP1 NECTIN4 NEFM NENF NEURL1 NEURL3 NEUROD4 NFAM1 NFASC NFIC NICOL1 NIM1K NIPAL3 NIPSNAP3A NKAIN2 NKAIN4 NKIRAS1 NMNAT2 NMNAT3 NNT NOL4 NOS1AP NOVA1 NPAS2 NPDC1 NPHS1 NPR3 NPTX2 NPTXR NR3C1 NR3C2 NRSN1 NRXN1 NRXN2 NSF NSG2 NTM NTNG2 NUCB2 NYAP2 OAS1 OAS3 OGFRL1 OLFM3 OLFM4 OMG OPCML OR13A1 OR2L13 ORAI2 ORAI3 OS9 OSBP2 OTOP3 OTP OTUD7A OXSM P2RX4 P2RY11 P2RY6 P3H4 P4HTM PABIR1 PAK5 PAPPA2 PAPSS2 PARM1 PARP3 PARP9 PARVB PBLD PCDH7 PCDHA4 PCDHA5 PCLO PCSK1 PCSK2 PDCD4 PDE1A PDE3B PDE4D PDE4DIP PDGFD PDIK1L PDK4 PDPK1 PEX11B PEX39 PEX5L PFKFB2 PGBD4 PGCKA1 PGM5 PGPEP1 PGR PHKB PHLDB3 PHYHIPL PI4KA PI4KB PIGH PIGP PIGT PIGX PIK3C2G PIK3IP1 PINK1 PITPNM2 PITRM1 PIWIL4 PKP1 PLA2G12A PLAC8 PLAGL1 PLCH2 PLCL2 PLCXD2 PLD6 PLEKHA1 PLEKHF2 PLPPR1 PLPPR2 PLPPR4 PLXDC2 PLXNC1 PNKD PNMA1 PNMA2 PNMA8A POLK POLR3GL POLR3H PON1 PON3 POU2AF1 POU2AF3 POU3F2 POU4F2 PPARA PPCS PPFIA2 PPM1E PPP1R17 PPP1R36 PPP1R3E PPP3CB PPP3CC PPY PRADC1 PRDM12 PRDM4 PREPL PRKACA PRKAG2 PRKCE PRKN PRNP PROC PRODH2 PRR15L PRR18 PRRG2 PRRT1 PRSS22 PRUNE2 PSEN2 PSMB10 PSMF1 PSPN PTEN PTGER3 PTGR3 PTPN18 PTPN3 PTPRE PTPRN PTPRN2 PTPRO PURA PYROXD1 QDPR QPCT R3HCC1 RAB15 RAB22A RAB27A RAB29 RAB2A RAB3A RAB3B RAB3C RAB3D RAB40B RAB6B RABEP2 RABIF RALGAPA1 RALGPS1 RAP1GAP RARRES1 RASGEF1B RASGRF1 RASSF4 RB1 RBFOX1 RC3H2 RCAN2 RCAN3 RCSD1 RDH10 RDH12 REEP1 REEP2 RELL1 RERG RET RETREG2 RFK RFPL2 RFX4 RGS11 RGS17 RGS7BP RIC3 RIMBP2 RIOX2 RIPK1 RIPK3 RIPPLY2 RIT1 RNF103 RNF14 RNF180 RNF182 RNF19B RNF32 RNF43 RNF6 ROM1 RPH3A RPS6KA2 RRAGD RRP8 RSPH9 RSPO1 RTN1 RUFY2 RUFY3 RUNDC3A RUNDC3B RXRB S100A6 S100A7 S100A8 S100A9 SAMD12 SAMD9 SAMSN1 SAMTOR SAP30L SAR1B SARM1 SARNP SAT2 SAYSD1 SBDS SCAPER SCARB2 SCCPDH SCD5 SCEL SCG3 SCG5 SCGN SCIN SCML4 SCN2A SCN2B SCN3A SCN3B SCOC SCP2 SCRN3 SCRT2 SDCCAG8 SEC11C SEC14L6 SEC62 SECTM1 SELENOK SELENOT SELPLG SERINC1 SERP2 SERPINA10 SERPINA6 SERPINB2 SERPINI1 SERTM1 SEZ6 SEZ6L2 SFXN3 SGIP1 SGK2 SGMS2 SGSM1 SGTB SH3GL2 SH3GLB1 SH3TC1 SHANK1 SHISA7 SHISAL1 SHLD3 SHOC2 SIDT1 SIDT2 SIGLEC15 SIL1 SIRPA SIRPB1 SIRT2 SIX2 SKAP1 SLC10A5 SLC10A7 SLC14A1 SLC16A11 SLC16A12 SLC17A6 SLC18A1 SLC18A2 SLC18A3 SLC1A4 SLC22A17 SLC22A4 SLC22A5 SLC25A12 SLC25A16 SLC25A20 SLC25A34 SLC25A46 SLC25A51 SLC26A1 SLC27A4 SLC29A4 SLC2A13 SLC2A2 SLC2A5 SLC30A4 SLC30A8 SLC31A2 SLC35A1 SLC35B3 SLC35D1 SLC35F4 SLC35F5 SLC35G2 SLC36A4 SLC38A4 SLC39A13 SLC39A9 SLC41A2 SLC43A2 SLC45A1 SLC4A10 SLC4A8 SLC5A4 SLC5A7 SLC60A1 SLC66A1 SLC6A17 SLC6A18 SLC6A19 SLC6A2 SLC6A4 SLC6A5 SLC7A14 SLC7A2 SLC7A8 SLC8A2 SLC9A2 SLC9B1 SLC9B2 SLFN11 SLIT1 SLIT3 SLITRK1 SMAP2 SMC2 SMDT1 SMIM1 SMIM13 SMIM17 SMIM29 SMKR1 SMPD1 SMPDL3A SMTNL2 SNAP25 SNAP29 SNAP91 SNCA SNED1 SNPH SNTG1 SNX13 SNX18 SNX29 SNX30 SOAT1 SOBP SORCS2 SORCS3 SOWAHA SP100 SPAG16 SPATA20 SPEG SPINT2 SPMIP1 SPNS2 SPOP SPOPL SPRYD3 SPRYD7 SPTBN4 SPTSSB SRD5A1 SRPRA SRPRB SSBP2 SSH2 SST SSTR1 SSTR5 SSX2IP STAC STARD10 STIM1 STK32A STK40 STMN2 STOML1 STON2 STRA6 STX12 STX1A STXBP1 STXBP6 SUFU SULT1E1 SULT2A1 SUSD6 SV2B SV2C SVIP SVOP SYBU SYNDIG1 SYNE1 SYNJ1 SYNJ2 SYNPO SYT13 SYT17 SYT7 SYT9 SYTL1 SZT2 TAC1 TACC1 TADA2B TAMALIN TANC2 TANGO2 TAPBPL TAPT1 TAS1R3 TBC1D10A TBC1D19 TBC1D20 TBC1D24 TBC1D30 TBCEL TBX15 TBXT TCN1 TCTA TDRD6 TENM3 TENT5A TESK1 TEX2 TEX261 TEX264 TFAP2A TFEB TFF1 TFF2 TFF3 TGFBI TGFBR3 TGM3 TH THAP6 THRA TICAM1 TINCR TIRAP TK2 TLR4 TM2D3 TM4SF5 TMBIM4 TMCC2 TMCC3 TMCO1 TMED3 TMED5 TMED6 TMEFF2 TMEM115 TMEM130 TMEM132E TMEM14A TMEM154 TMEM163 TMEM167B TMEM17 TMEM170B TMEM175 TMEM176A TMEM176B TMEM178B TMEM179 TMEM182 TMEM190 TMEM192 TMEM198 TMEM229B TMEM236 TMEM25 TMEM263 TMEM37 TMEM38A TMEM45B TMEM53 TMEM59 TMEM63C TMEM79 TMEM80 TMEM86B TMEM8B TMEM9B TMPRSS4 TMPRSS6 TMX4 TNFSF10 TNNT3 TOGARAM2 TOLLIP TOM1 TOM1L2 TP53AIP1 TPD52 TPH1 TPH2 TPP1 TPPP TRAM1L1 TRAPPC13 TRIM23 TRIM29 TRIM3 TRIM52 TRIM67 TRIM68 TRIM69 TRIM8 TRIQK TRPC6 TRPS1 TSHZ1 TSLIG3C TSPEAR TSPYL4 TTC22 TTC34 TTC39A TTC5 TTC7B TTC8 TTC9B TTLL11 TTR TUBB1 TUSC1 TUSC3 TVP23B TWIST1 TXK TXNDC15 UBAP1L UBE2D4 UBE2J1 UBL3 UBR3 UBXN6 UEVLD ULBP2 UNC13B UNC79 UNC80 UPK2 URGCP USF2 USH1C USP18 USP20 USP30 USP35 USP38 VAC14 VAMP2 VAV3 VDR VEGFB VEGFC VMA22 VPS11 VPS13C VPS26B VPS28 VPS29 VPS37A VPS41 VPS50 VPS54 VPS9D1 VSTM2A VWA1 VWA7 VWC2 VWC2L WASHC3 WDR17 WDR25 WDR37 WDR47 WDR5B WDR7 WFS1 WHAMM WLS WNT5B WNT6 XRN1 XRRA1 YAF2 YIPF4 ZBTB38 ZBTB4 ZBTB41 ZBTB47 ZC3H8 ZCWPW2 ZDHHC24 ZEB1 ZFAND2B ZFAND3 ZFP30 ZG16B ZGLP1 ZHX1 ZHX3 ZMYND11 ZNF10 ZNF233 ZNF248 ZNF25 ZNF324 ZNF324B ZNF365 ZNF396 ZNF433 ZNF436 ZNF441 ZNF467 ZNF491 ZNF503 ZNF524 ZNF536 ZNF540 ZNF583 ZNF654 ZNF688 ZNF780B ZNF785 ZNF800 ZNF843 ZNF853 ZNF862 ZPLD1

Column: 125_2018_4612_MOESM3_ESM.xlsx-BLC-Gene_name
Caption: was negative for all contrasted stages, the gene was assigned to iPSCs (ESM Table **5**)  (XLSX 627 kb)
Genes (1652): A1BG AACS AASDHPPT ABAT ABCA3 ABCA5 ABCB9 ABCC2 ABCC6 ABCC8 ABCC9 ABCD3 ABCG1 ABHD14A ABHD14B ABHD15 ABHD6 ABI3BP ABLIM1 ABLIM2 ABTB1 ACADS ACE ACKR2 ACOX1 ACP2 ACSL6 ACSS1 ACTR10 ACTR3C ACVR1C ACVR2A ACYP2 ADAMTS17 ADAMTS2 ADAMTSL3 ADAP2 ADARB2 ADCK2 ADCY9 ADCYAP1 ADGRA1 ADGRF1 ADGRF3 ADH1B ADH6 AFF3 AGA AGT AHRR AIFM3 AK1 AK9 AKAP11 AKAP6 AKR1C1 AKR1C2 AKTIP ALB ALCAM ALDH1A2 ALDH5A1 ALG2 ALK ALOX5 ALX1 AMER2 AMPD2 AMPH AMY2B ANAPC13 ANKH ANKRD13D ANKRD23 ANKRD65 ANKS4B ANO3 ANXA1 ANXA10 ANXA6 AOPEP AP1M1 AP5S1 APBA1 APBB1 APBB1IP APCDD1 APLP1 APOL6 APPBP2 AQP11 AQP7 ARF5 ARFGAP3 ARFGEF3 ARFIP2 ARHGAP20 ARHGEF10L ARHGEF28 ARHGEF3 ARHGEF37 ARL10 ARL2BP ARL3 ARL6 ARL6IP5 ARL9 ARPP21 ARRDC1 ARRDC4 ASAH1 ASAP1 ASB8 ASCL1 ASCL2 ASIC1 ASIC3 ASIC4 ASPH ASPHD1 ASPNAT ASTN2 ATL1 ATOH7 ATP2B2 ATP2C2 ATP5F1E ATP6V0A1 ATP6V0B ATP6V0D1 ATP6V0E2 ATP6V1A ATP6V1B1 ATP6V1B2 ATP6V1G2 ATP6V1H ATP8A1 ATP8A2 ATP8B4 ATP9A ATRN ATRNL1 AVIL AZIN2 B2M B3GALNT1 B3GALT2 B3GALT4 B3GAT3 B3GNT8 B3GNT9 B4GALNT2 BAAT BAD BAG1 BAIAP2 BBOX1 BBS12 BCAM BCAS1 BCAT2 BCDIN3D BCL2L2 BEGAIN BIVM BLNK BLOC1S3 BMERB1 BMP8B BNIPL BORCS6 BORCS7 BPNT1 BRD3OS BRI3BP BRINP3 BSN BTBD17 BTBD3 BTBD9 BTC BTG1 BTRC C11orf71 C14orf132 C15orf61 C15orf62 C1QL2 C1QTNF6 C1orf116 C1orf122 C1orf210 C1orf50 C1orf53 C1orf56 C2CD4A C2CD4B C2orf66 C3orf80 C4orf33 C4orf50 C5orf24 C6orf89 CA10 CA8 CAB39L CABP7 CACFD1 CACNA1B CACNA1C CACNA1D CACNA1E CACNA1G CACNA2D1 CACNA2D2 CACNA2D3 CADM1 CADPS CALB2 CALM1 CAMK1D CAMK2B CAMK2N1 CAPN2 CAPN7 CASR CAST CAT CATSPER2 CATSPERE CBLN1 CBLN2 CBLN4 CBX4 CBX6 CCDC106 CCDC126 CCDC149 CCDC154 CCDC184 CCDC186 CCDC28B CCDC3 CCDC32 CCDC62 CCDC85A CCNDBP1 CCNY CCR8 CCSER1 CD36 CD55 CD59 CDADC1 CDC42BPG CDH18 CDH22 CDH8 CDHR1 CDHR2 CDK5 CDK6 CDKL2 CDKN2D CDNF CDON CDYL2 CEACAM1 CELF4 CEP126 CEP15 CERCAM CERK CES4A CFAP418 CFC1 CHADL CHD9 CHGA CHGB CHIC2 CHMP3 CHN2 CHPF2 CHRM2 CHRM4 CHRNA2 CHRNA3 CHRNA4 CHRNB2 CHRNB4 CHST1 CHURC1 CLDN18 CLDN9 CLEC18B CLEC4A CLEC7A CLIP3 CLIP4 CLK1 CLK4 CLN5 CLRN3 CLSTN2 CLU CLUL1 CMPK1 CMPK2 CMTM8 CMTR2 CNGA3 CNGB1 CNIH2 CNNM1 CNTN1 CNTN4 CNTN5 COA3 COG6 COL6A6 COMMD3 COMMD9 COQ6 CORO7 COX14 COXFA4L3 CPE CPEB1 CPEB2 CPEB3 CPEB4 CPLX1 CPLX2 CPNE4 CPQ CPT1A CRACDL CRAT CRB1 CRELD1 CRHR2 CRIP2 CRIPT CRTAC1 CRYBA2 CRYBG3 CRYL1 CSRNP3 CST3 CSTA CTNNA2 CTNNA3 CTSA CTSZ CTXND1 CUEDC1 CUL7 CXCL1 CXCL14 CYB561 CYB561D1 CYB5D2 CYB5R1 CYLD CYP1A1 CYP2C19 CYP2C8 CYP2C9 CYP2J2 CYP2U1 CYP3A5 CYP46A1 CYP4F12 CYP4F3 CYP4V2 CYS1 CYSLTR2 CYSTM1 CYTIP DACT3 DAGLA DAZAP2 DBNL DBP DCTN3 DDC DDN DDX60L DEGS2 DENND2D DENND3 DENND6A DGCR6 DGKB DHDH DHFR2 DHRS2 DIP2C DIRAS2 DKK3 DLGAP3 DLK2 DLX6 DMBT1 DMRT3 DMTN DNAJB12 DNAJC12 DNAJC30 DNAJC5 DNASE1L2 DNER DNM3 DOCK10 DOP1A DPH1 DPH3 DPP4 DPP6 DPP7 DRC12 DSC3 DSCAML1 DSG1 DTX3L DUOX1 DUOXA1 DUSP15 DUSP26 DUSP28 DYRK4 EBF1 ECEL1 EDARADD EDEM3 EDN3 EEF1A2 EGR4 EID2B ELAC1 ELAPOR1 ELFN2 ELL2 ELMO2 ELOVL1 ELOVL4 EMC10 EMC7 EML2 EML5 EML6 EMP1 ENAM ENOX1 ENPP4 ENTPD3 EPAS1 EPB41L1 EPB41L3 EPCIP EPHA10 EPHA3 EPHA5 EPHX1 EPHX2 EPM2AIP1 EPS8L2 ERC1 ERCC6 ERLEC1 ERMAP ERMN ERO1B ETFB ETFDH ETFRF1 ETNK1 EVA1A EVA1B EVL EXOC8 EYS F10 F5 FAABTP FAHD1 FAIM FAIM2 FAM131C FAM13C FAM161B FAM171B FAM174A FAM222A FAM228B FAM241A FAM47E FAM8A1 FARP2 FBLL1 FBXL15 FBXL17 FBXL2 FBXL3 FBXL8 FBXO17 FBXO3 FBXO4 FBXO6 FBXW7 FCGRT FCRLB FERRY3 FFAR1 FFAR4 FGF12 FGF5 FHIT FITM2 FKBP2 FKBP7 FLCN FLYWCH2 FMC1 FMN1 FN3K FNDC3A FNDC5 FNIP1 FNIP2 FOXK1 FOXO6 FOXP2 FRMD3 FRMPD1 FRRS1L FSTL4 FTCD FUCA1 FXYD2 FXYD3 FYTTD1 FZD1 G0S2 G6PC2 GABARAP GABARAPL2 GABBR2 GABRA1 GABRG2 GABRP GAD2 GAL3ST1 GALNT13 GALNT14 GALNT18 GALNT5 GALNT9 GALNTL6 GAREM1 GBA1 GBF1 GBP2 GC GCG GCK GCNT4 GDAP1L1 GDF6 GDF9 GDPD3 GIPC2 GJA3 GJC2 GLIS3 GLP1R GLRA3 GLS GLTPD2 GLYCTK GNA11 GNAI1 GNAO1 GNAS GNAT3 GNAZ GNG10 GNPDA2 GNPTG GNS GOLGA1 GOLGA3 GOLGA7B GOLM2 GOLT1A GOPC GPBAR1 GPC5 GPD1L GPHA2 GPHN GPNMB GPR137B GPR139 GPR146 GPR155 GPR26 GPR68 GPR85 GPRC5A GPRIN3 GPX3 GPX7 GRAMD2B GREM1 GRIA1 GRIA2 GRIA4 GRID1 GRIK1 GRIK2 GRIN3A GRM1 GRM7 GSAP GSTA4 GSTK1 GSTM2 GSTM3 H1-2 H2AC25 H2AC6 H2BC15 H2BC18 H2BC21 H2BC26 H2BC5 H4C16 H4C8 HADH HAGH HAND2 HCFC2 HCN1 HCN2 HECW1 HEPACAM2 HERC6 HES2 HES5 HEXA HIC1 HINT3 HIP1R HIVEP3 HLF HNF1A HOPX HPCA HPS1 HR HS3ST1 HS3ST6 HS6ST3 HSD17B14 HSD17B8 HSF4 HSPA4L HTR1F HYAL3 HYCC2 IAH1 IAPP IDH3A IDNK IER3IP1 IFI27L2 IFI35 IFI6 IFIH1 IFIT1 IFIT3 IFIT5 IFITM10 IFNAR1 IFT20 IGFALS IGFBP5 IGFL2 IGIP IGSF21 IL10RB IL1R1 IL1R2 IMMP1L INA INHBB INPP4B INS INSYN2A IP6K1 IPO13 IQSEC1 IQSEC3 IRAK2 IRF2BP1 IRF9 IRX1 IRX2 IRX3 ISLR2 ISX ITFG1 ITGA1 ITGB1BP1 ITLN1 ITM2B ITPKC ITPR1 ITPRID2 ITSN2 JAKMIP1 KAT2B KATNAL1 KBTBD3 KCNA1 KCNA4 KCNA5 KCNB1 KCNC1 KCNC2 KCNC3 KCNH1 KCNH2 KCNH5 KCNIP1 KCNJ11 KCNJ2 KCNJ3 KCNK13 KCNK15 KCNK9 KCNMA1 KCNMB2 KCTD13 KCTD16 KCTD21 KDM1B KHK KIAA0319 KIAA0513 KIDINS220 KIF12 KIF21A KIF3B KIFAP3 KIFC2 KL KLF9 KLHDC1 KLHDC10 KLHDC8B KLHL1 KLHL2 KLHL41 KLHL8 KMO KNDC1 KRT1 KRT10 KRT13 KRT16 KRT17 KRT4 KRT5 KRT6A KSR2 KTI12 KY LAMP3 LAMP5 LAMTOR3 LASP1NB LBH LCN12 LCOR LDB3 LEPR LGALS3BP LGALS9 LGI3 LHFPL4 LHFPL5 LHFPL6 LIN37 LIN7B LINGO2 LIPC LIPH LIX1 LLGL2 LMBRD2 LMO1 LMO2 LMO7 LMX1A LNPEP LNPK LONP2 LONRF2 LOXL4 LPAR1 LPGAT1 LPIN1 LRFN2 LRMDA LRP11 LRP1B LRP2BP LRRC24 LRRC28 LRRC36 LRRC43 LRRN2 LRRN3 LRRTM3 LRTM1 LSAMP LUM LURAP1L LY6H LYG2 LYPLAL1 LYRM2 LYSMD1 LYSMD2 LYST LZTS1 MAB21L4 MACROD2 MAFA MAFB MAGEL2 MAGI2 MAN2B2 MANEAL MANSC1 MAP1A MAP1LC3A MAPK3 MAPK8IP2 MAPRE3 MAPT MARCHF9 MAST3 MAST4 MBLAC1 MBNL1 MBNL2 MBOAT2 MBP MC1R MCOLN1 MCOLN3 MCTP2 MDGA1 MEAF6 MED10 MED8 MEGF11 MEGF9 MESP1 MFSD1 MGAT4A MGLL MIA2 MICOS10 MICOS13 MICU3 MIEN1 MIGA1 MISP MISP3 MLLT3 MME MOAP1 MOB1B MOB3A MOCS2 MON1A MORN4 MPC1 MPC2 MPZL3 MRPS14 MSC MSRA MSRB1 MTERF2 MTFR1L MTHFR MTMR11 MTMR3 MTMR6 MTMR7 MTNR1B MTSS1 MTURN MTUS2 MUC13 MUC16 MUC20 MVK MX1 MXD1 MXD4 MXRA7 MYBPC1 MYH6 MYO18A MYO1A MYO1D MYO5A MYO5B MYO7A MYO7B MYT1L NAA20 NAAA NAALAD2 NAGLU NALCN NAP1L5 NAPA NAPB NAV3 NAXD NCALD NCAM1 NCKAP5 NCMAP NCOA7 NCR3LG1 NDN NDUFA9 NDUFAF3 NDUFC2 NECAP1 NECTIN4 NEFM NENF NEURL1 NEURL3 NEUROD4 NFAM1 NFASC NFIC NICOL1 NIM1K NIPAL3 NIPSNAP3A NKAIN2 NKAIN4 NKIRAS1 NMNAT2 NMNAT3 NNT NOL4 NOS1AP NOVA1 NPAS2 NPDC1 NPHS1 NPR3 NPTX2 NPTXR NR3C1 NR3C2 NRSN1 NRXN1 NRXN2 NSF NSG2 NTM NTNG2 NUCB2 NYAP2 OAS1 OAS3 OGFRL1 OLFM3 OLFM4 OMG OPCML OR13A1 OR2L13 ORAI2 ORAI3 OS9 OSBP2 OTOP3 OTP OTUD7A OXSM P2RX4 P2RY11 P2RY6 P3H4 P4HTM PABIR1 PAK5 PALM2AKAP2 PAPPA2 PAPSS2 PARM1 PARP3 PARP9 PARVB PBLD PCDH7 PCDHA4 PCDHA5 PCLO PCSK1 PCSK2 PDCD4 PDE1A PDE3B PDE4D PDE4DIP PDGFD PDIK1L PDK4 PDPK1 PEX11B PEX39 PEX5L PFKFB2 PGBD4 PGCKA1 PGM5 PGPEP1 PGR PHKB PHLDB3 PHYHIPL PI4KA PI4KB PIGH PIGP PIGT PIGX PIK3C2G PIK3IP1 PINK1 PITPNM2 PITRM1 PIWIL4 PKP1 PLA2G12A PLAC8 PLAGL1 PLCH2 PLCL2 PLCXD2 PLD6 PLEKHA1 PLEKHF2 PLPPR1 PLPPR2 PLPPR4 PLXDC2 PLXNC1 PNKD PNMA1 PNMA2 PNMA8A POLK POLR3GL POLR3H PON1 PON3 POU2AF1 POU2AF3 POU3F2 POU4F2 PPARA PPCS PPFIA2 PPM1E PPP1R17 PPP1R36 PPP1R3E PPP3CB PPP3CC PPY PRADC1 PRDM12 PRDM4 PREPL PRKACA PRKAG2 PRKCE PRKN PRNP PROC PRODH2 PRR15L PRR18 PRRG2 PRRT1 PRSS22 PRUNE2 PSEN2 PSMB10 PSMF1 PSPN PTEN PTGER3 PTGR3 PTPN18 PTPN3 PTPRE PTPRN PTPRN2 PTPRO PURA PYROXD1 QDPR QPCT R3HCC1 RAB15 RAB22A RAB27A RAB29 RAB2A RAB3A RAB3B RAB3C RAB3D RAB40B RAB6B RABEP2 RABIF RALGAPA1 RALGPS1 RAP1GAP RARRES1 RASGEF1B RASGRF1 RASSF4 RB1 RBFOX1 RC3H2 RCAN2 RCAN3 RCSD1 RDH10 RDH12 REEP1 REEP2 RELL1 RERG RET RETREG2 RFK RFPL2 RFX4 RGS11 RGS17 RGS7BP RIC3 RIMBP2 RIOX2 RIPK1 RIPK3 RIPPLY2 RIT1 RNF103 RNF14 RNF180 RNF182 RNF19B RNF32 RNF43 RNF6 ROM1 RPH3A RPS6KA2 RRAGD RRP8 RSPH9 RSPO1 RTN1 RUFY2 RUFY3 RUNDC3A RUNDC3B RXRB S100A6 S100A7 S100A8 S100A9 SAMD12 SAMD9 SAMSN1 SAMTOR SAP30L SAR1B SARM1 SARNP SAT2 SAYSD1 SBDS SCAPER SCARB2 SCCPDH SCD5 SCEL SCG3 SCG5 SCGN SCIN SCML4 SCN2A SCN2B SCN3A SCN3B SCOC SCP2 SCRN3 SCRT2 SDCCAG8 SEC11C SEC14L6 SEC62 SECTM1 SELENOK SELENOT SELPLG SERINC1 SERP2 SERPINA10 SERPINA6 SERPINB2 SERPINI1 SERTM1 SEZ6 SEZ6L2 SFXN3 SGIP1 SGK2 SGMS2 SGSM1 SGTB SH3GL2 SH3GLB1 SH3TC1 SHANK1 SHISA7 SHISAL1 SHOC2 SIDT1 SIDT2 SIGLEC15 SIL1 SIRPA SIRPB1 SIRT2 SIX2 SKAP1 SLC10A5 SLC10A7 SLC14A1 SLC16A11 SLC16A12 SLC17A6 SLC18A1 SLC18A2 SLC18A3 SLC1A4 SLC22A17 SLC22A4 SLC22A5 SLC25A12 SLC25A16 SLC25A20 SLC25A34 SLC25A46 SLC25A51 SLC26A1 SLC27A4 SLC29A4 SLC2A13 SLC2A2 SLC2A5 SLC30A4 SLC30A8 SLC31A2 SLC35A1 SLC35B3 SLC35D1 SLC35F4 SLC35F5 SLC35G2 SLC36A4 SLC38A4 SLC39A13 SLC39A9 SLC41A2 SLC43A2 SLC45A1 SLC4A10 SLC4A8 SLC5A4 SLC5A7 SLC60A1 SLC66A1 SLC6A17 SLC6A18 SLC6A19 SLC6A2 SLC6A4 SLC6A5 SLC7A14 SLC7A2 SLC7A8 SLC8A2 SLC9A2 SLC9B1 SLC9B2 SLFN11 SLIT1 SLIT3 SLITRK1 SMAP2 SMC2 SMDT1 SMIM1 SMIM13 SMIM17 SMIM29 SMKR1 SMPD1 SMPDL3A SMTNL2 SNAP25 SNAP29 SNAP91 SNCA SNED1 SNPH SNTG1 SNX13 SNX18 SNX29 SNX30 SOAT1 SOBP SORCS2 SORCS3 SOWAHA SP100 SPAG16 SPATA20 SPEG SPINT2 SPNS2 SPOP SPOPL SPRYD3 SPRYD7 SPTBN4 SPTSSB SRD5A1 SRPRA SRPRB SSBP2 SSH2 SST SSTR1 SSTR5 SSX2IP STAC STARD10 STIM1 STK32A STK40 STMN2 STOML1 STON2 STRA6 STX12 STX1A STXBP1 STXBP6 SUFU SULT1E1 SULT2A1 SUSD6 SV2B SV2C SVIP SVOP SYBU SYNDIG1 SYNE1 SYNJ1 SYNJ2 SYNPO SYT13 SYT17 SYT7 SYT9 SYTL1 SZT2 TAC1 TACC1 TADA2B TAMALIN TANC2 TANGO2 TAPBPL TAPT1 TAS1R3 TAS2R14 TBC1D10A TBC1D19 TBC1D20 TBC1D24 TBC1D30 TBCEL TBX15 TBXT TCN1 TCTA TDRD6 TENM3 TENT5A TESK1 TEX2 TEX261 TEX264 TFAP2A TFEB TFF1 TFF2 TFF3 TGFBI TGFBR3 TGM3 TH THAP6 THRA TICAM1 TINCR TIRAP TK2 TLR4 TM2D3 TM4SF5 TMBIM4 TMCC2 TMCC3 TMCO1 TMED3 TMED5 TMED6 TMEFF2 TMEM115 TMEM130 TMEM132E TMEM14A TMEM154 TMEM163 TMEM167B TMEM17 TMEM170B TMEM175 TMEM176A TMEM176B TMEM178B TMEM179 TMEM182 TMEM190 TMEM192 TMEM198 TMEM229B TMEM236 TMEM25 TMEM263 TMEM37 TMEM38A TMEM45B TMEM53 TMEM59 TMEM63C TMEM79 TMEM80 TMEM86B TMEM8B TMEM9B TMPRSS4 TMPRSS6 TMX4 TNFSF10 TNNT3 TOGARAM2 TOLLIP TOM1 TOM1L2 TP53AIP1 TPD52 TPH1 TPH2 TPP1 TPPP TRAM1L1 TRAPPC13 TRIM23 TRIM29 TRIM3 TRIM52 TRIM67 TRIM68 TRIM69 TRIM8 TRIQK TRPC6 TRPS1 TSHZ1 TSLIG3C TSPEAR TSPYL4 TTC22 TTC34 TTC39A TTC5 TTC7B TTC8 TTC9B TTLL11 TTR TUBB1 TUSC1 TUSC3 TVP23B TWIST1 TXK TXNDC15 UBAP1L UBE2D4 UBE2J1 UBL3 UBR3 UBXN6 UEVLD ULBP2 UNC13B UNC79 UNC80 UPK2 URGCP USF2 USH1C USP18 USP20 USP30 USP35 USP38 VAC14 VAMP2 VAV3 VDR VEGFB VEGFC VMA22 VPS11 VPS13C VPS26B VPS28 VPS29 VPS37A VPS41 VPS50 VPS54 VPS9D1 VSTM2A VWA1 VWA7 VWC2 VWC2L WASHC3 WDR17 WDR25 WDR37 WDR47 WDR5B WDR7 WFS1 WHAMM WLS WNT5B WNT6 XRN1 XRRA1 YAF2 YIPF4 ZBTB38 ZBTB4 ZBTB41 ZBTB47 ZC3H8 ZCWPW2 ZDHHC24 ZEB1 ZFAND2B ZFAND3 ZFP30 ZG16B ZGLP1 ZHX1 ZHX3 ZMYND11 ZNF10 ZNF233 ZNF248 ZNF25 ZNF324 ZNF324B ZNF365 ZNF396 ZNF433 ZNF436 ZNF441 ZNF467 ZNF491 ZNF503 ZNF524 ZNF536 ZNF540 ZNF583 ZNF654 ZNF688 ZNF780B ZNF785 ZNF800 ZNF843 ZNF853 ZNF862 ZPLD1

Column: 125_2018_4612_MOESM7_ESM.xlsx-PE-Transcription_factor_binding_motifs
Caption: those with an NES > 3 (corresponding to a false discovery rate (FDR) of 3–**9**  (XLSX 206 kb)
Genes (8): CDC5L GADD45A HMGA1 HNF4A NFIC SOX5 SRF SRY

Column: 125_2018_4612_MOESM7_ESM.xlsx-EP-Transcription_factor_binding_motifs
Caption: those with an NES > 3 (corresponding to a false discovery rate (FDR) of 3–**9**  (XLSX 206 kb)
Genes (7): AGAP2 DBP EP300 HNF4A RFX2 SP8 ZBTB7B

Column: 125_2018_4612_MOESM5_ESM.xlsx-iPSC-Ensembl_ID; 125_2018_4612_MOESM5_ESM.xlsx-iPSC-Gene_name
Caption: analogous manner for the stages shared between the protocols (ESM Methods; ESM Tables 6, **7**)  (XLSX 295 kb)
Genes (16): APELA CLPS CPA1 DUSP5 ENC1 GCG ID1 LHX4 LRAT OTX2 PDK1 PFKFB3 PPFIA4 PRICKLE1 TIPARP TTR
